Paper: PMC4543753
Gene lists read by software from the paper's tables and supplementary files (Rummagene). Names were converted to human gene symbols, whatever the organism studied; row order is not kept.

Column: jcav06p0930.nxml--Gene_symbol
Caption: expression programs in cervical cancer, such as NF-κB 14, 15, AP1 4, 14, and TP5**3**  Transcription factor target genes in VBL-treated tumor cellsACTG1AKR1B1CAPN2CD63CDKN1ACLDN1DUSP5EMP1HLA-CHSPA8IER3ITGA5KCNK1KRT14KRT15KRT17LASP1LGALS3BPMAGED2MORF4L2MSNMT1EMYH9MYO1CPAMPLP2PSMC1PSMD1PSMD11PSMD8RAB31RPS27LSDC4SOD2SPHK1STC2TAGLN2TPM4
Genes (38): ACTG1 AKR1B1 CAPN2 CD63 CDKN1A CLDN1 DUSP5 EMP1 HLA-C HSPA8 IER3 ITGA5 KCNK1 KRT14 KRT15 KRT17 LASP1 LGALS3BP MAGED2 MORF4L2 MSN MT1E MYH9 MYO1C PAM PLP2 PSMC1 PSMD1 PSMD11 PSMD8 RAB31 RPS27L SDC4 SOD2 SPHK1 STC2 TAGLN2 TPM4
